Paper: PMC6592057
Source: Rummagene, which extracts columns of genes from supplementary tables. Genes are given as human symbols even where the study used another organism, and not in the table's order.

Column: ott-12-4779.nxml--Gene
Caption: changes were calculated by the relative quantification (2−ΔΔCt) method. The primers were shown in **Table 1**  The primers used for qPCR were listedH19miR-22-3pWNT1OCT4SOX2NANOGGAPDH
Genes (5): NANOG, WNT1, SOX2, POU5F1, GAPDH
